Paper: PMC3782753
Gene lists read by software from the paper's tables and supplementary files (Rummagene). Names were converted to human gene symbols, whatever the organism studied; row order is not kept.

Column: 1747-1028-7-16.nxml--Symbol
Caption: subjected to mRNA-based microarray hybridization. The top 10 up- or down-regulated genes out of **2**  Ten most down- or up-regulated genes in CCRF-CEM cells after treatment guieranone AHSPA6HIST1H2BDFOSBHIST2H2AA4CD52JUNHMOX1RAB37TRAPPC6ADHRS2KPNA2THOC4HNRNPA1P2DDX21ACTBL3PGAM1ACTB
Genes (15): ACTB, ALYREF, CD52, DDX21, DHRS2, FOSB, H2AC19, H2BC5, HMOX1, HSPA6, JUN, KPNA2, PGAM1, RAB37, TRAPPC6A
